Gene lists read by software from the paper's tables and supplementary files (Rummagene). Names were converted to human gene symbols, whatever the organism studied; row order is not kept.

Genes (8): C12orf57, C2, C3, C4A, C5, C6, C7, C9
Column: ijerph-17-06967.nxml--T; ijerph-17-06967.nxml--No
Caption: The overall ranking of the criteria is shown in **Table 6**  The overall ranking of the criteriaC1C2C3C4C5C6C7C8C9C10

Paper: PMC7579610
